Paper: PMC12685652
Source: Rummagene, which extracts columns of genes from supplementary tables. Genes are given as human symbols even where the study used another organism, and not in the table's order.

Column: Table_1.DOCX-1-Items
Genes (12): ABCD3 LPL CPT1A ELOVL1 FABP1 ACSL5 HSD17B12 PITPNM2 FAAH2 ACOX1 ACOT8 SCD
